Paper: PMC7674778
Gene lists read by software from the paper's tables and supplementary files (Rummagene). Names were converted to human gene symbols, whatever the organism studied; row order is not kept.

Column: fvets-07-575938.nxml--Gene
Caption: MD according to the manufacture's protocol. Primers for RT-PCR were designed using Primer-BLAST (NCBI) (**Table 1**)  Primers used for RT-PCRNPCSOX2KitNKX6.1NeuronNeuN (RBFOX3)Map2aNeuroD6AstrocyteGFAPNGFRASSF10OligodendrocyteOLIG2OMGMBPHousekeepingGAPDH
Genes (10): GFAP, SOX2, GAPDH, OLIG2, NGF, MBP, OMG, NPC1, RASSF10, NKX6-1
